Paper: PMC8261504 (part 153 of 183)
Source: Rummagene, which extracts columns of genes from supplementary tables. Genes are given as human symbols even where the study used another organism, and not in the table's order.

Column: ADVS-8-2101458-s006.xlsx-S_Table_8_1_TCGA-Unnamed_308
Caption: Supporting Table 8.1  Click here for additional data file
Genes (333): ABCC5, ABCD1, ACER3, ACR, ACTC1, ADNP2, AFDN, AFG1L, AHCYL2, AKT3, ANKRD36B, ANKRD49, ANO6, APC2, APH1B, APOBEC3G, AQP4, ARF6, ARHGAP11A, ARHGEF7, ARK2C, ASB1, ASB15, ATP1B1, ATP5F1A, ATP6V1E1, BACE2, BET1, BIK, BMP8B, BMPR1A, BNIP3L, BORCS5, BRI3BP, BRWD1, BUB1, C19orf33, C1QL2, C4BPB, CAST, CBX2, CCL23, CCL5, CCNA1, CCND2, CCNF, CCT6A, CD69, CDC20, CDK2AP1, CEBPG, CELF1, CENPF, CENPM, CEP72, CERS4, CETN3, CIAPIN1, CKS2, CLEC2B, CLEC7A, CLINT1, COL3A1, COL6A1, CPNE2, CSTPP1, CTNND2, CTPS2, CTR9, CUL1, CXCL14, DAP3, DBF4, DCC, DCX, DDIT4, DENND11, DGKG, DISP2, DLGAP5, DNAJC11, DNPH1, DPY30, DPYSL3, DSG3, DSP, E2F5, EBI3, EDN3, EGR2, EMC1, EML6, EPS15L1, ERCC2, ERICH1, ERO1A, ETNK2, EXOC6, EXT2, FAM171B, FASN, FAT1, FBXW11, FETUB, FEZ1, FGR, FKBP10, FOSL2, GAD2, GALR2, GCH1, GCLM, GHRHR, GJC1, GLIS2, GNAI1, GNAQ, GNG11, GNPAT, GPHN, GREM1, GRINA, GTF2H1, H2AZ2, HCFC1R1, HDAC1, HDC, HEMGN, HERC4, HGFAC, HGSNAT, HLA-DRB4, HMGB1, HMGN1, HSPA8, HSPA9, HTATSF1, HTR1A, HTT, IBTK, IGFBP4, IL17RB, IL6, KAZALD1, KHNYN, KIAA0825, KIF18B, KLF2, KLF7, KLHL28, KLK1, KPNA1, KRAS, KRT18, KRT20, KRT6A, KRT7, KYNU, LACTB2, LAD1, LAMA2, LASP1, LDLRAD3, LGALS1, LPGAT1, LPP, LRCH2, LRFN2, LRRC75B, LRRN1, LUC7L, LYSMD2, LZTS2, M6PR, MAGEA12, MALL, MANF, MAP2K4, MAP3K4, MAPK9, MBD3, MBD6, MCM2, MCM9, MED25, MED8, MGAM, MICALL1, MLF1, MOXD1, MTFMT, MX1, MXRA7, NDN, NEDD4, NEK9, NFE2L1, NKX2-5, NKX2-8, NME3, NNMT, NR6A1, NT5DC2, NUDT15, NUP107, NUP62, OR4A5, OR51G1, ORC1, OSBPL2, OSR2, OXR1, P4HA2, PC, PCOLCE, PGM2, PHLPP1, PICALM, PILRB, PLCE1, PLEKHA2, PLIN5, PLLP, PLSCR2, PPAN, PPP2R5B, PPP3R1, PPP4R4, PRIM1, PRKAB2, PRKAR2B, PRR5L, PRRG2, PSMA2, PSMB9, PTGR1, PTMA, PXK, PXMP2, RAB17, RAD51C, RASGRF1, RBPJL, RCN1, RESF1, RHOB, RHOQ, RIN1, RNASE4, RNASEH2A, RNF111, RPL18A, RPLP1, RRM1, RRP1B, RSPH9, RTCB, S1PR3, SAR1A, SCP2, SEPHS1, SERPINA6, SERPINB9, SERPINI1, SEZ6, SF3A1, SHH, SKAP2, SKIL, SLC12A9, SLC1A1, SLC22A11, SLC25A5, SLC35B1, SLC3A1, SLC41A3, SMAD5, SMARCA4, SMC2, SNTB2, SPRN, SQSTM1, SRC, SSTR1, STIL, STK39, STMN3, STRA6, STX18, STX1A, SULF2, SUMO2, SUN1, SYNM, SYTL1, TAF2, TBL1XR1, TCIRG1, TERF2, TFAM, TM7SF3, TMEM52B, TMEM91, TMPRSS2, TNS3, TOR1B, TOX2, TP53INP1, TRIM31, TRIM46, TSC22D3, TSPAN9, TTC28, TTC7A, TVP23A, TYRO3, UBE2B, USP9X, UXS1, VDAC3, VPS35, WASF2, WDR64, WIPI1, WRNIP1, WTIP, XAB2, XK, ZNF24, ZNF367, ZNF484, ZNF785, ZNHIT1

Column: ADVS-8-2101458-s006.xlsx-S_Table_8_1_TCGA-Unnamed_309
Caption: Supporting Table 8.1  Click here for additional data file
Genes (323): ABHD14A, ABI2, ACACA, ACSL3, ACTR2, ADAP2, ADD2, ADGRV1, AGR3, AJUBA, ALDH5A1, ALYREF, AOX1, ARG2, ASH2L, ASS1, ATG3, ATL2, ATP6V1A, ATXN3, AZIN1, BAMBI, BANK1, BBS12, BCL11A, BHLHE41, BLVRB, C16orf54, C1QL3, C20orf141, C3AR1, CAD, CASP8, CAVIN1, CBLN2, CCL7, CCN1, CCNB1, CCND2, CCR1, CDC25C, CDC27, CDC5L, CDKN2B, CENPE, CFAP263, CFI, CHPF, CIPC, CLIP4, CMTM8, CMTR1, COL24A1, COL4A5, CPD, CPSF6, CRCP, CREB1, CRYZL1, CSTF2T, CSTF3, CXCL11, CXCL12, DAZAP1, DBP, DCLK1, DDB2, DDX41, DDX60, DEF6, DENND2B, DISP3, DYRK3, ELOF1, ELOVL6, ENAH, ENOSF1, EPHB1, EPRS1, ETV5, FAM43A, FCHO1, FDFT1, FKBP7, FN1, FSHR, FUBP1, FUT4, FXYD2, GALNT1, GBP4, GCC2, GDE1, GGT5, GHSR, GLP1R, GLUL, GMNN, GNAI2, GNG12, GRHPR, GRIA3, GTF2A2, GTF2H4, GTF2I, H1-2, H3C4, HCAR3, HES1, HIGD2A, HLF, HMGA2, HMGN5, HNRNPDL, HSD17B4, HSP90AB1, HSPE1, HYI, IFITM1, IGF1R, IGFBP5, IL10, IL1RAP, INCENP, INHBA, INTS8, IRF2BP2, ISG20, ISOC1, ITGA5, ITPRID2, KBTBD2, KCNA1, KDM2B, KEAP1, KIF18B, KIF23, KLF13, KLHL23, KMT5C, KNG1, KRT12, KRT15, KRT71, L1CAM, L3HYPDH, LAMP2, LBP, LCP1, LGALSL, LITAF, LMNA, LRRC59, LY96, M6PR, MAP2K4, MAP6D1, MAPK8IP3, MCM7, MCM8, MDH1, MILR1, MLYCD, MMP24, MOB3B, MORN2, MPDZ, MRGPRX4, MSMO1, MT1A, MTHFD1, MTUS1, MYBL2, MYO15B, MYOM1, NAF1, NCAPG, NCF2, NCOR1, NDFIP1, NDUFA3, NDUFS6, NFKBIA, NFYB, NKPD1, NLGN2, NOXO1, NPAT, NR4A1, NRSN2, NSD1, NUCB1, OR51B4, OR5H2, PAFAH1B3, PCNT, PCP4, PCYT2, PDE1C, PDGFD, PELO, PI4K2B, PIGU, PIK3R3, PKDREJ, PLGRKT, POLR1A, POLR2J, PPARGC1A, PPIF, PPL, PPP1R18, PPP2R3C, PPP2R5C, PRG2, PRKD1, PRPF38A, PRPF40A, PSMA3, PTPN7, RAB5A, RAPGEF5, RASA1, RASGRP1, RBCK1, RBP4, RFTN1, RGS20, RORA, RPLP2, RPRD2, RRAS, SCN11A, SCUBE3, SDCBP2, SERPINB2, SERPINH1, SF3B1, SFXN2, SH3GLB2, SIRT5, SLC16A9, SLC1A5, SLC27A2, SLC35A1, SLC35F5, SLC3A2, SLC51A, SLC66A3, SLF2, SMC5, SMCO4, SND1, SNW1, SNX16, SNX20, SOBP, SOD1, SPATA2, SPPL2A, SPPL2B, SPTBN1, SREBF1, SRPX, SRSF11, SRSF4, STAMBP, STC2, STRN, SUPT3H, TAAR2, TAF4B, TAF9B, TCEAL2, TCHH, TCL1A, TENT4B, TENT5A, TERT, TFDP1, TFF3, TGM2, THAP10, TM2D3, TMEM131, TMEM135, TMEM165, TMEM222, TNFAIP1, TNFSF11, TOB2, TONSL, TRAIP, TRIM44, TSC22D3, TSHZ1, TSKU, TUBB, TUBB2A, UBA52, UBAC1, UBAC2, UBR5, UCK2, USP21, USP4, VARS1, VAX1, VAX2, VBP1, VPS13C, WEE1, XKR4, ZBTB7C, ZFP37, ZFPL1, ZMYND11, ZMYND8, ZNF394, ZNF638, ZNF770, ZNF837, ZSCAN5A

Column: ADVS-8-2101458-s006.xlsx-S_Table_8_1_TCGA-Unnamed_310
Caption: Supporting Table 8.1  Click here for additional data file
Genes (324): ACLY, ACSL1, ACTA1, ACTR3, ADA2, ADAM19, AGPAT5, AHCY, AIDA, AKAP1, AKR1B1, AKR1C2, ALDH7A1, ANKRA2, ANXA6, APOBEC3A, APP, ARAF, ARG1, ARMC3, ARPP19, ARRB1, ATG3, ATP1A3, ATP6V1C1, ATP6V1C2, ATP7A, BAD, BAZ2B, BBIP1, BCL2L12, BCL9L, BEX2, BICD2, BIK, BLTP3B, BMAL2, BPHL, BPNT2, BTD, C11orf96, C14orf39, C19orf44, C1QL4, C4orf46, CA9, CABYR, CBS, CBX6, CCDC138, CCDC14, CCDC18, CCK, CCL11, CCL3, CCNB2, CCND2, CDC42EP5, CDCA8, CDH2, CEP85, CHI3L1, CHST2, CHUK, CISD3, CITED4, CLIC5, COL14A1, COLEC12, COMMD4, CREB3L1, CSNK2A2, CSTF2T, CXCL10, CXCR5, CYP2U1, DAAM1, DAB2, DACH1, DDX51, DEF6, DEFA4, DLGAP5, DMRT1, DNAAF10, DNAAF9, DNAJC10, DOK7, DUSP2, DUSP5, DYNLT3, EBF1, ECHS1, EEF1A1, EEF2K, EFNB1, EGLN1, EIF4A2, EIF4E, EIF4E3, EPS15, ERC1, ETFB, EXOSC4, EXOSC7, F2RL1, FAAP20, FAH, FAM171A1, FAM193A, FAM43B, FAP, FGF18, FIP1L1, FZD2, FZD7, GIP, GLDC, GLI3, GLT8D1, GNAI3, GNB5, GPR107, GSK3B, GSTZ1, GULP1, GYPE, HBS1L, HES1, HLA-B, HLA-E, HLTF, HMGXB4, HOMER1, HSD17B1, HSPA1A, HSPA9, ICAM2, IER3, IFITM1, IFITM2, IFITM3, IFT46, IGSF1, IL33, IL7R, ING5, IREB2, ITGB3BP, ITSN2, JAK1, KCNC3, KCNN2, KIAA0408, KIF11, KLHL41, KLRB1, KPNA4, KY, LEO1, LEP, LGALS12, LMF1, LPAR1, LPP, MAD2L2, MAN1A2, MAP1B, MAPKBP1, MCM7, MED10, MED22, MEFV, MFSD12, MMP11, MN1, MNDA, MPHOSPH9, MPP7, MPZL3, MRPL20, MSANTD3, MSRA, MST1R, MT1A, MTPAP, MXD3, NAV1, NCF2, NCOR1, NDUFS1, NECAB3, NEK4, NFAT5, NFE2L1, NFIC, NFYC, NKX3-1, NLRP2, NMI, NOD1, NPIPB3, NR1D2, NSMAF, NUP153, OASL, OR2S2, OR2T27, OR4C16, OR51B2, OSBPL2, P2RX3, P4HB, PAFAH1B2, PDCD5, PDGFD, PDLIM5, PDLIM7, PHPT1, PINK1, PLBD1, PLD2, PLOD1, PLOD3, PLPP1, PMEL, PNMA1, POGZ, POLR3H, PPARD, PPP1R16B, PPP1R18, PPP2R5D, PRELID2, PRRG2, PSMA3, PSMA4, PSMC5, PSTPIP2, PTK2B, PTPRB, RAB31, RAC1, RAI14, RAMP1, RAP1A, RBFOX2, RBPMS, RCN2, RFC3, RFWD3, RIPK1, RMDN3, RNF114, RPN1, RPS27L, RPTOR, SAR1B, SBF1, SDHAF3, SEC24C, SERTAD2, SF3B2, SGMS2, SIK2, SKIC8, SLC11A2, SLC25A22, SLC35A2, SLC39A10, SLC4A1, SLC5A1, SLC7A1, SLC7A3, SLCO3A1, SMARCA1, SMG6, SNED1, SPDL1, SPDYE2B, SPOCK1, SRP19, SRPX, SYNCRIP, TACR3, TBC1D12, TCF4, TCHHL1, TDG, TFDP1, TIMM13, TIMM23, TMEM106A, TMEM33, TMEM41A, TNNT2, TOP2A, TOPBP1, TP53, TRAF3IP3, TRAK2, TRIB1, TRPM3, TSC22D3, TST, TTC19, TTC9, TXNIP, UGT3A1, UPB1, VGLL2, VPREB1, VRK2, WDR36, WLS, WWTR1, XRCC1, ZC3H4, ZMYND10, ZNF14, ZNF275, ZNF473, ZSCAN18, ZSCAN26

Column: ADVS-8-2101458-s006.xlsx-S_Table_8_1_TCGA-Unnamed_311
Caption: Supporting Table 8.1  Click here for additional data file
Genes (326): ABHD11, ABHD18, ACER3, ADAM10, ADAMDEC1, ADGRG2, AGAP4, AGPAT2, AIM2, ALMS1, ANPEP, AR, ARF4, ARHGEF39, ARL14, ARL3, ARL4C, ARPP19, ARSI, ATP5F1D, B4GALT1, BACH2, BAG2, BAMBI, BANK1, BCAS2, BCAT1, BCL2L1, BCL6, BHLHE40, BMP8A, BNC1, BRI3, BTRC, C11orf24, C1QTNF1, C1RL, C1orf174, C3, C6orf120, CALHM6, CAMK2D, CAPN15, CASP7, CCDC69, CCKAR, CCL16, CCL20, CCR5, CD180, CD2, CD300E, CD69, CD79A, CDC20, CDCA8, CDKN2C, CENPN, CERS2, CES4A, CHMP4C, CHRND, CIAPIN1, CITED2, CLCN6, CLEC10A, COL1A2, COQ2, COX6B1, CPNE6, CRIPTO, CRTAC1, CSH1, CUL5, CXCL1, CYSRT1, DCLK2, DCUN1D1, DCXR, DDHD2, DDX18, DDX42, DEK, DMBT1, DNAAF2, DRAP1, DTNA, DUSP4, ECE1, EEF1E1, EFEMP1, EFNA3, EHBP1, EID1, EMX1, EP400, EPHA3, EPHB6, EPOP, EPS15L1, ERO1A, EZH2, F13A1, FADS3, FASTKD2, FBXL20, FOSB, FOXF1, FSD1, FUCA1, GAD1, GALNT3, GEN1, GGA2, GIPR, GJA1, GNAL, GPR12, GREM1, GSPT1, GZMA, HDAC2, HGS, HLA-G, HMMR, HMOX1, HOXB3, HPF1, HRAS, HSP90AA1, HSPA13, ICAM2, ID2, IL1R1, IL1RAPL1, IL32, INSIG1, IQCH, ITGA10, JAG1, JARID2, KCND3, KCNE3, KCNQ5, KCTD12, KIF21B, KIF2A, KIF5B, KLF5, KRT5, LAMB2, LDHB, LDLRAD4, LILRA1, LILRB2, LITAF, LRIG1, LYPD3, LYPLAL1, MACIR, MALT1, MAP1S, MAP2K7, MAP6D1, MCM5, MCM6, MED15, MFSD1, MLLT3, MPO, MROH6, MRPS10, MXRA8, MYO1E, NDUFA2, NF1, NFE2L2, NHLRC3, NR2F1, NUP93, ODF2L, OGT, OR4C45, OR52N1, ORC2, ORC6, OS9, OSBP2, OXCT1, P2RX4, P3H1, P4HTM, PA2G4, PACS1, PAK4, PATZ1, PAX4, PDAP1, PDCD10, PDLIM7, PFKP, PHF3, PIP5K1C, PLAAT4, PLEKHO2, PLSCR4, PMM2, POU2F3, PPAN, PPP2R5E, PRDM1, PRDM16, PRELID2, PRKACA, PROS1, PRRG1, PSMA5, PSMD1, PTGER2, PTK2B, PTP4A2, PTPRC, PTPRE, PXDC1, RAB13, RAB3GAP2, RAB8A, RAP2C, RAPGEF5, RARG, RASA3, RASAL2, RETREG1, RFX3, RHOJ, RNF144B, RNGTT, RPL27, RPL41, RPN2, RPSA, RTN3, RXYLT1, SAMD4A, SAPCD2, SCGB2A1, SCN4B, SCNN1A, SDHAF3, SEC24B, SEC24D, SETD3, SFXN5, SGK2, SGSM3, SHOC2, SLC1A4, SLC2A10, SLC2A3, SLC35A2, SLC4A11, SLC4A2, SLC4A3, SLC7A5, SMAD3, SMYD3, SPTBN1, SPTLC2, SRD5A2, SRPX, ST8SIA3, STAC, STX4, STX7, SULF2, SURF4, SYNPO, TCP11L2, TEF, THSD4, TK2, TMCO4, TMED9, TMEM132A, TMEM135, TMEM259, TNNC1, TNNT1, TNPO1, TOP2A, TRAF3IP3, TRIB3, TRIM66, TRIP10, TRIP4, TRPC4, TSC22D1, TTBK2, TUBGCP3, TXNDC16, UBE2Q1, UBL4A, UCK2, UGCG, UGT8, UQCRC1, USP10, VLDLR, VTN, WDHD1, WDR12, WNT6, WWOX, XPO1, XRCC4, ZCCHC3, ZFP36L2, ZFP64, ZMAT1, ZNF217, ZNF260, ZNF277, ZNF282, ZNF599, ZNF618, ZSCAN12

Column: ADVS-8-2101458-s006.xlsx-S_Table_8_1_TCGA-Unnamed_312
Caption: Supporting Table 8.1  Click here for additional data file
Genes (326): ABCG2, ABLIM3, ADAM17, AEBP1, AGPS, AJUBA, AKAP9, ALCAM, AMN, ANKRD18A, APBA2, AQP5, ARHGAP6, ARRDC4, ASPH, ASRGL1, ATP5ME, B4GALT1, BABAM2, BCL11A, BCL6, BIRC2, BKGD, BLMH, BPI, BRPF1, BTNL9, BUB1, BUB1B, C1QTNF2, C1orf216, CA9, CACFD1, CAVIN1, CCDC71, CCDC80, CCKBR, CCL1, CCL17, CCL20, CCND3, CD109, CD44, CD70, CDC25B, CDK2, CDR2L, CEACAM4, CEP57, CGN, CHRDL1, CKMT2, CLDN5, CLN8, CNTN2, COL13A1, COPRS, CORO2A, CREBBP, CREM, CRYBB1, CSTF3, CTBP1, CYP3A4, CYP51A1, DCUN1D3, DIAPH2, DLAT, DNASE1L3, DPF1, DPP10, DTX3L, DUS1L, DYNC1H1, EBP, EDA2R, EFEMP1, EGR1, ENTPD3, ETAA1, EVI5, EZR, F2RL1, FAM216B, FGFR2, FHL1, FNBP4, FOSB, FOXA1, FOXD1, FXR1, GALC, GALT, GAS7, GATM, GIPC2, GLRB, GLS, GMEB1, GMIP, GNAQ, GPC5, GPR160, GRHPR, GSK3B, GZMK, H3C2, HAUS6, HBA2, HEMK1, HEXB, HIBCH, HIVEP2, HMGB3, HSD17B8, HSPD1, HTR4, ICA1, IER5L, IKZF2, IMPA2, INHBB, INPPL1, ITGA6, JADE1, JAZF1, JUP, KDM5B, KIF20A, KIF2A, KLF2, KLHL6, KPNA2, KRT10, KRT23, KRT6B, KRTCAP3, KTI12, LBR, LNPEP, LOC647264, LOXL4, LPAR2, LPIN2, LRIG1, LRRC27, MAP3K4, MAPRE1, MATN2, MBD4, MCM2, MED14, MEX3C, MPND, MRPL28, MRPL3, MSN, MT1A, MTBP, MTNAP1, MTREX, MTX1, MUC15, NASP, NAV3, NCAPG2, NDUFAB1, NDUFB3, NEDD4L, NEK2, NFATC2IP, NFATC3, NFIC, NFIL3, NOS3, NOVA1, NPAS2, NPAS4, NR0B2, NR3C2, NRCAM, NRROS, NT5E, NUAK1, NUDT15, NUSAP1, OR2G2, OR4D5, OR4F5, OXR1, P3H2, PAGR1, PAM, PANX1, PAPSS2, PCCA, PCLAF, PCMT1, PDE3B, PDE7B, PDK2, PENK, PFDN4, PGM2L1, PHF20L1, PI4K2A, PICALM, PITPNM3, PKD2, PLA2G6, PLAAT1, PLEKHA1, PLEKHA4, POLR3F, PPP1R15B, PRDX2, PRELID1, PROX1, PSMA6, PSMD12, PTDSS1, PTGR3, PTN, PTPRR, RAB11FIP1, RAB22A, RAPGEFL1, RASA1, RBM12B, RC3H2, REEP6, RER1, RERG, RGP1, RGS7, RHOB, RIF1, ROBO3, RPL26, RPL32, RPL7A, RPLP1, RPS2, RSRP1, RTN4R, SDHAF2, SEC16B, SEC23A, SEC61A2, SEMA5B, SEPHS1, SERPINB3, SERPINB6, SERPINF1, SGCE, SHISA5, SHMT2, SIRPG, SKAP2, SLAMF7, SLC25A1, SLC25A12, SLC25A21, SLC25A36, SLC27A1, SLC2A1, SLC46A1, SLC5A1, SLIT3, SMIM7, SNRPF, SRRT, SRSF3, SSR1, STIP1, STK11, STK35, SURF1, SYNCRIP, TBC1D22B, TBL1X, TDP2, TEKT2, TEKT4, TFPI, TGFA, TGM2, TIMM29, TIMP3, TLK2, TM7SF2, TM9SF4, TMEM248, TMEM65, TMEM97, TNFRSF10B, TNFSF13, TNFSF14, TOMM34, TP53, TPP1, TRAFD1, TREX2, TRIM23, TRIM44, TRIM47, TWIST1, UBE2C, UBE2K, UGDH, UQCRFS1, USP11, USP8, VGLL4, VTN, WAC, WDR38, WFDC2, WNT5B, WSCD2, XPC, YWHAB, ZNF33B, ZNF35, ZNF721, ZWINT

Column: ADVS-8-2101458-s006.xlsx-S_Table_8_1_TCGA-Unnamed_313
Caption: Supporting Table 8.1  Click here for additional data file
Genes (313): AADAC, ABCG2, ACOT2, ACOT7, ACSM5, ACY1, ADA, ADD3, AGPAT4, AKT1, ALCAM, ALDH2, ALDH3A2, ALS2CL, AMPD3, ANKRD36B, ANO10, ANXA5, APOLD1, ARHGAP29, ARIH1, ARL14EP, ARL3, ASCC1, ATP6V1B2, ATP8B1, B3GNT8, B4GALT6, BCAS2, BCL6, BIRC3, BSN, BUB3, C1QTNF3, C1orf54, C3, C5AR2, C7, CAMK1, CAPZA2, CASP9, CAVIN1, CAVIN3, CCDC6, CCKBR, CCL19, CCN1, CCNE1, CCP110, CCSER2, CD40, CDC123, CDC50A, CDIP1, CDV3, CEBPB, CFAP161, CFD, CHPT1, CHST12, CHST15, CHSY1, CLCA1, CLEC2B, CLU, CNKSR3, CPSF6, CREB5, CRLF1, CTBP1, CTH, CTNND2, CYC1, CYP51A1, DBI, DCTPP1, DDIT4, DDX42, DFFB, DLGAP5, DNAJC18, DNALI1, DNPH1, DOK4, DPP7, DSCC1, DTL, DTNA, DZIP3, ECRG4, EFCAB7, EGFR, EIF4G1, ELF4, ENO2, ENTPD1, ENTREP2, EPB41, ERCC6L, EREG, ERP44, ESS2, ETFB, ETNK1, ETV1, EXTL3, F2RL3, FAM162A, FAT1, FBP1, FCRL2, FGF18, FGL2, FNBP1L, FST, FUT4, GAPDH, GGN, GJC1, GLIPR1, GNAS, GNG4, GPHN, GPS2, GSK3B, GSR, H2AC19, H2AC8, HCFC1R1, HEPACAM, HIP1R, HMGN5, HNRNPA3, HSBP1, HSD11B1, HSF2BP, HSPA9, IFI6, IFIT3, IGF2BP2, IGFBP7, IL1R2, IL7R, INCA1, INSIG2, IQCK, ITGA2, ITPR2, KATNB1, KCNB1, KCNJ12, KDM5B, KIF14, KLHL28, KLHL40, KRT18, LAMB1, LARP7, LBH, LHX2, LIF, LOXL2, LRP10, LTB4R, LY6E, MAOA, MAP1B, MAP1LC3A, MAP2K7, MCM3, MCM3AP, MED28, MKI67, MORF4L2, MPPE1, MRPL14, MRPL22, MTCH2, MTUS1, MYC, NAA25, NAV2, NCK1, NDEL1, NDUFB10, NIT1, NMRK1, NOL7, NUP155, NUP160, NUP188, NXPE4, NXPH3, ODC1, OPA3, OR2A4, OR2C3, OSTF1, OTUD6B, OXSM, P2RY14, P3H3, P4HTM, PAK2, PAOX, PARM1, PARVA, PARVB, PDE6C, PDSS1, PEX14, PFKFB3, PGCKA1, PGS1, PKIG, PLXNB2, PODXL, POGK, POGLUT2, POLE4, POLR2M, PRCP, PRRC2B, PSMA7, PSMD14, PSMD2, PTGS2, PTOV1, PTP4A1, PTPRS, PTPRT, PTTG1IP, PVRIG, QNG1, RAB10, RAD18, RAD54L, RAD9A, RALGAPB, RASSF5, RB1CC1, RBM8A, RCN1, RGS5, RIDA, RNF216, RNGTT, RPL15, RPL35, RPS21, RPS3, RPS6KA5, RSPO2, RTP3, S100A10, SAC3D1, SBDS, SCYL3, SEC14L1, SEC61B, SEMA3C, SH2B3, SHTN1, SKP1, SLC16A6, SLC1A4, SLC22A1, SLC5A2, SLC8A1, SLPI, SMCHD1, SMYD3, SNRPN, SP4, SPIDR, SPNS3, SPTLC3, SSB, SUPT7L, SURF1, SYNC, SYPL1, TAF4B, TBL1X, TEK, TENT5C, TEX14, TFB1M, TGFB1, TGFBR3, THAP4, TLE1, TPGS2, TPX2, TRAF3IP3, TRIP10, TRIP6, TXNRD1, UBE4B, UNC119B, UTRN, VPS13A, VPS35, WDR37, YBX3, YWHAZ, ZC2HC1A, ZC3H15, ZFP36, ZNF207, ZNF22, ZNF277, ZNF528

Column: ADVS-8-2101458-s006.xlsx-S_Table_8_1_TCGA-Unnamed_314
Caption: Supporting Table 8.1  Click here for additional data file
Genes (316): ABCA1, ABCB1, ADRA2C, ADRB2, AGRN, AHCYL1, AIFM2, AK4, AKR1B1, ALCAM, ALDH3B2, ALLC, ANGPTL1, ANKRD37, ANXA3, AOX1, APP, ARHGEF16, ARL6IP5, ARL8B, ARPC1A, ARPP19, ATG101, ATG7, ATL3, ATM, ATP1A2, ATP2B2, ATXN3, AUH, BBOF1, BCKDHB, BDKRB2, BFSP1, BHLHE40, BID, BMP1, BNIP3, BTN2A1, C1QTNF4, C5AR1, C6orf120, C8G, CACNA1D, CACNG3, CAT, CCDC28A, CCDC81, CCDC93, CCL20, CCNH, CCSER1, CD68, CD93, CFH, CIAPIN1, CIP2A, CLEC4A, COL5A1, CORO1A, CRB3, CST9L, CTCF, CTSC, CUL2, CXADR, CYB5R1, CYP51A1, CYTIP, CYTL1, DAG1, DARS1, DDX25, DESI2, DHRS11, DNAJC12, DPYSL4, DRC2, DSCC1, DSG1, DUSP6, DUSP7, ECPAS, EHD4, EIF5A2, ENPP2, ENSA, EPB41L2, EPB41L3, EPS8L2, ERGIC1, ERICH1, EZR, F8A1, FADS1, FAM171A1, FAM3C, FAM89B, FBLN2, FBXW4, FGD3, FHOD3, FILIP1L, FOXF2, FOXM1, FOXQ1, FRMD4B, GABRA4, GAPDH, GHSR, GLI1, GMDS, GNAT1, GNS, GORASP1, GPAA1, GPAM, GRAP2, GRIP2, HEMGN, HIRA, HLA-DQB2, HOMER1, HOXD8, HS6ST1, HSP90AA1, HSPA5, ID1, IER2, IFITM3, IGFBP4, IL12RB2, INHBE, INTS5, IPO5, IPO7, IQGAP1, ITGA6, ITGA9, KCNK4, KCNS2, KCTD12, KIAA1217, KITLG, KRT4, KRTAP20-2, LAMB3, LDLR, LDOC1, LENEP, LHFPL2, LIF, LILRB3, LOX, LOXL2, LRIG1, LRPAP1, LRRC8B, LRRN3, LSM4, MAF, MAML2, MAN1C1, MARK3, MDH2, MEPCE, MIA, MITD1, MMP16, MMP9, MRC2, MRPL16, MRPS6, MTA1, MXRA7, MYBL2, N4BP1, NAGPA, NANOS3, NCKIPSD, NDUFC1, NELFE, NFAT5, NKX2-3, NLRP14, NMI, NOL9, NOP16, NOTCH2, NPAS3, NRXN3, NUDT5, NUP85, NXT2, OAS3, OLAH, OR4A47, OR4K1, OVOL1, PCNA, PDCD4, PDE5A, PDE8A, PIK3C3, PIKFYVE, PKIB, PLA2G4F, PLCXD3, PMS1, PNN, PNP, POLB, POLR2L, POP7, PPIB, PRKCH, PRXL2C, PSMB1, PTGIS, PTPN6, PUF60, PYY, PZP, RAD51D, RAD54L, RAMP2, RAP2C, RAPGEF4, RARRES2, RDH11, REEP3, RGS4, RHOG, RHPN2, RIN3, RNASE4, RNF213, RPS16, RPS3A, RRS1, RTKN, S100A4, SCX, SDC4, SDR42E1, SH3RF1, SLC11A2, SLC25A53, SLC2A3, SLC2A4, SLC39A4, SLC39A7, SLC5A3, SLIRP, SMC4, SMG5, SMN1, SMPD3, SNURF, SNX10, SOAT1, SOX18, SPAG5, SPEM2, SRGN, STK38, STUB1, STX17, STYX, SYNCRIP, SYNPO, TAAR5, TACC3, TAF2, TBC1D3C, TBPL1, TCEAL4, TCF4, TEF, TFAP2A, TGFB2, TGFBR2, THSD7A, TLX2, TM7SF3, TMEM163, TMEM165, TNFRSF10D, TRIB2, TSC2, TSC22D3, TSPAN33, TSPAN6, TSPAN7, TTC29, TTC5, TUBA4A, TYMS, UBE2QL1, UBFD1, UBL3, UQCRC2, USO1, USP9X, VCAM1, VMA21, VRK2, WDR83OS, WEE1, WIPI1, WWP1, YAE1, YBX1, YME1L1, ZFP36, ZNF428

Column: ADVS-8-2101458-s006.xlsx-S_Table_8_1_TCGA-Unnamed_315
Caption: Supporting Table 8.1  Click here for additional data file
Genes (318): ABCC6, ABHD16A, ABHD6, ACOT8, ACSL1, ACSL3, ADARB1, ADCY6, AIM2, AKR1C2, ALAD, AMPD3, ANXA1, APOB, AQP2, AQP3, ARHGEF17, ARMH4, ATL3, ATP11C, ATP6V0E1, ATP9A, BCL11A, BCL2L2, BCR, BEX3, BTG3, BZW2, C1QTNF1, C1QTNF5, C1orf35, C5orf34, CACNA1F, CACYBP, CASP7, CCL21, CCNE1, CCT2, CD109, CD38, CD58, CD99L2, CDK1, CDK8, CDKN1A, CDT1, CHRDL2, CIMIP4, CITED1, CLEC4E, CNIH2, CNIH4, COASY, COLEC12, COLGALT1, COMT, CORO1C, COX7A1, CPEB1, CPNE5, CREBL2, CTNNA1, CWC25, CXCL2, CYB5A, CYP51A1, DAP, DCAF7, DDX17, DDX43, DHRS2, DHX33, DIAPH2, DKK3, DLAT, DNAJB1, DNAJC1, DOCK10, DPP4, DSN1, DUSP5, DYNC2H1, EARS2, EBP, EDEM1, EDN2, EEF1A1, EGLN1, EHHADH, EIF3L, ELAVL1, ELOVL5, ELOVL6, EMC10, ENO2, ENSA, ENTPD2, EPC2, ERBB4, ERGIC1, ESD, EZH2, FAM110C, FAM168A, FANCF, FCGR3B, FGFBP3, FHL2, FLNA, FNIP2, FRMD4B, FZD6, G3BP1, GABBR2, GAMT, GAPDH, GATM, GIT2, GMPR, GNAT2, GNL3, GOLIM4, GPATCH2L, GRAMD4, GRINA, H1-2, H2AZ2, H4C3, HAUS1, HAUS6, HLF, HNF1A, HNRNPR, HOXA9, HOXB3, HPS5, HS3ST5, HSP90AB1, HSPA8, HTR7, HUWE1, IFNGR1, IFT46, IGFLR1, IL17A, IL18, IL1R2, IL1RN, IL33, INSR, INTS6, IP6K2, ITGA2B, ITGA6, ITPR1, JUNB, KCTD3, KIF23, KIF2C, KRT8, LEPROTL1, LIF, LIPA, LOXL1, LOXL2, LPAR2, LRG1, LRP1, LRRC59, LUZP1, LY6E, LY86, MAGEA6, MAP3K12, MAP3K2, MAPK6, MED29, MGST2, MICAL1, MICALL1, MIIP, MMP3, MOB3C, MORC2, MRC2, MRPL9, MRPS15, MRPS22, MSH6, MSL3, MSRA, MT1G, MYCN, MYH1, MYO1F, NAA25, NAALADL2, NARS2, NMRAL1, NR1D2, NRGN, NT5DC2, NTM, NUP37, OR13C9, OR5AC2, OR8K3, OSBPL6, OSER1, P2RY10, PADI2, PALLD, PC, PDCD6, PDHB, PDPK1, PGD, PGK1, PI16, PIK3CD, PIP4K2C, PITX1, PKMYT1, PLOD2, PLSCR1, PNISR, POLD3, PRUNE2, PSMA6, PSMB2, PSMB7, PSMD12, PSMD13, PSMD8, PTGER2, PTPN22, PTPN6, PTPN9, PTPRU, PXMP2, RAD54B, RAP1A, RBBP9, RBM19, RBM27, REEP1, RGS16, RGS22, RHOT2, ROBO1, RPS4X, RRP12, RSU1, S100A6, S1PR3, SALL3, SCHIP1, SCN9A, SCNM1, SDC3, SF1, SFRP4, SH2B1, SLC15A2, SLC1A5, SLC33A1, SLC6A8, SMARCA2, SMYD2, SPIRE1, SRCIN1, SRRM2, ST6GALNAC4, STIP1, STX4, STX7, SUGT1, SVEP1, SYNGR3, SYT12, TBC1D4, TEX261, TGFB3, TGFBR2, TGFBR3, TGFBRAP1, TIMELESS, TLDC2, TMA7, TMCO1, TMEM154, TMEM237, TPBG, TPPP3, TRIM48, TRIP13, TSPAN5, TUBE1, TUBG1, UAP1, UNCX, UNKL, USP12, USP6NL, VAMP2, VASP, VGLL3, WDR90, WFS1, WRN, WSB1, XRCC5, YBX1, ZG16, ZNF274, ZNF277, ZNF333, ZNG1A

Column: ADVS-8-2101458-s006.xlsx-S_Table_8_1_TCGA-Unnamed_316
Caption: Supporting Table 8.1  Click here for additional data file
Genes (312): AASS, ACADM, ACYP2, ADAM32, ADCY5, AHR, AKAP13, ALDH1B1, ALK, AMH, ANLN, AQP3, ARHGEF10, ARL6IP1, ARRB1, ASPH, ATG4A, B2M, BCL11A, BCL2A1, BFAR, BHLHE40, BTG3, C18orf54, C19orf44, C1QTNF6, C8orf33, CAD, CALM1, CAPN9, CASP4, CCDC80, CCL22, CCT2, CCT5, CD2AP, CD300LB, CD300LF, CDH13, CDK2, CDK20, CDKN3, CEBPE, CEP170, CEP43, CES1, CHD2, CHD9, CHMP5, CLPP, CLPS, CLSTN1, COL4A1, COLEC11, COPS6, COX10, CTXN1, CXCL1, CXCL10, CXCL3, CXCL8, CYTH2, DBX2, DHFR, DIP2C, DNAJC22, DNAJC9, DNM1, DNMT1, DOCK11, DUSP1, DZIP3, ENSA, EREG, ERI2, EVI2B, EXOSC10, EXOSC8, FCF1, FCHSD2, FEZF2, FNDC3B, FOXC1, FRMD6, FZD7, FZD8, GALNT3, GEMIN6, GINS4, GLP1R, GLUD1, GNAZ, GNB4, GOT2, GPATCH2, GPHN, GPR39, GRB7, GUCA1B, GYG1, H2AC13, H2AC7, HAO1, HDHD5, HEY1, HMGB2, HNF1B, HNRNPA2B1, HNRNPUL1, HOXD8, HSPA1A, HSPA4, HSPA9, ICAM1, IFIT1, IFIT2, IFNLR1, IGK, IKBIP, IL11, IL23A, IL6ST, ING4, INHA, IQCC, ITSN2, JAKMIP2, KAT7, KHDRBS1, KHDRBS3, KIR2DS3, KLC1, KLF7, KRT6A, LAMA5, LCLAT1, LEPROTL1, LHX2, LHX4, LIAT1, LIPG, LOXL2, LPCAT1, LYPLAL1, MATK, MB21D2, MICOS13, MIGA1, MMGT1, MNS1, MORC3, MRPL47, MRPS6, MS4A6A, MYBL2, NAA30, NANOS1, NDRG1, NDRG4, NDUFA7, NEFL, NEIL2, NEMF, NEMP1, NETO2, NFIL3, NOP56, NR4A1, NRIP1, NUDT21, OR11H1, OR4F17, OTUD6B, PCDH1, PDLIM1, PDXK, PDZRN4, PER3, PGK1, PGPEP1, PHLDA1, PI3, PIR, PLD3, PLD4, PLPP1, PLS3, PLTP, PMM1, PPIB, PRIM2, PRKACA, PRNP, PSMB3, PXN, PYGM, PYROXD2, QKI, RAB11FIP4, RAB19, RAB8B, RASSF7, RBM22, RCAN1, RCSD1, REXO2, RFX5, RGS13, RHOD, RIN2, RNF135, RNF38, RP2, RPL24, RPL31, RPS17, RPS4Y1, RRAS2, RTN2, RWDD4, SACK1D, SCARA3, SCNM1, SDC1, SEC24B, SF3B4, SHC1, SHKBP1, SHMT2, SIX3, SLAMF8, SLC30A1, SLC44A4, SLC5A5, SLCO2A1, SMARCA5, SMC3, SMCO4, SMPD4, SNAP91, SNRPD3, SNRPG, SOD2, SOX15, SPP1, SQSTM1, SRGN, SRRM1, SRSF3, ST14, ST3GAL2, STAT1, STAT3, STIP1, SUCO, SULF1, SYNE3, TAAR2, TAF15, TAFA4, TAGLN2, TAL1, TARDBP, TASOR2, TBL1X, TCF20, TCFL5, TCP10L, TEKT1, TENT5C, TGFB2, THPO, TIA1, TIMP3, TM6SF1, TMEM106B, TMEM204, TMSB4X, TNC, TNFRSF18, TNFRSF21, TOB1, TOMM20, TOP6BL, TPM2, TPO, TRIB1, TRIM26, TRO, TRRAP, TSHZ3, TSPAN3, TTC27, TUBE1, TUG1, TVP23B, TYROBP, UBXN7, USP1, USP18, USP3, VARS1, WDR77, WWTR1, XPO1, ZFYVE26, ZNF217, ZNF23, ZNF239, ZNF559, ZNF655, ZWILCH

Column: ADVS-8-2101458-s006.xlsx-S_Table_8_1_TCGA-Unnamed_317
Caption: Supporting Table 8.1  Click here for additional data file
Genes (318): ABHD14A, ABHD5, ABTB2, ACSS3, ADAM23, ADCY7, ADRA2C, ALDH3B1, AP2S1, APOB, APOBEC1, APOC1, APPL1, ARHGAP22, ARHGEF10, ARHGEF4, ARL4C, ATAD5, ATOX1, ATP1B1, ATP5F1C, B3GNT4, BACH1, BBLN, BBOF1, BCL2, BLTP1, BMP4, BRCA2, C1QTNF7, C2orf69, CALR, CAST, CCDC148, CCDC81, CCL25, CCNB2, CD164, CD36, CD38, CENPF, CENPP, CEP57, CISH, CKMT2, CLPTM1, CNBP, CNPY2, COL4A5, COX20, CPLX2, CXCL1, CYGB, CYLD, CYSLTR1, DAB2IP, DAG1, DCAF8, DESI1, DHX9, DKK1, DLG5, DNAJC24, DNAJC27, DNAJC8, DOCK4, DPF1, DPY30, DTX3L, DUS3L, ECHS1, EFHC1, EFR3A, EGFL6, EIF2AK1, EIF4E, EIF4E3, ELOVL2, EMCN, EPM2AIP1, ERAP1, ERBB2, ETNK1, EXO1, F12, FAHD2A, FAM153A, FAM162A, FBXO6, FER, FKBP8, FLAD1, FLRT3, FOXG1, FOXO1, FOXO3, FUT4, GAGE1, GATB, GCFC2, GEMIN7, GFUS, GLB1L2, GLS, GNA11, GNAI2, GNB1, GPR55, GRB2, GRHL2, GRIK1, GSTO1, H1-6, H2BC15, H3C10, HAX1, HDAC2, HERC6, HIP1, HMGCS1, HMMR, HNRNPAB, HOXD10, HSD17B11, HSPA1L, HTR3A, HTRA1, IBTK, ICAM2, IFIT1, IGF2BP2, IGFBP6, IL15RA, IL18, IL1R1, INSRR, IRAG2, IRAK2, IRF7, IRX3, JUP, KAT6B, KCNN4, KPNA2, KRT10, LAMB1, LARGE1, LARP1B, LDLRAP1, LGALS3BP, LIMK1, LIPE, LITAF, LLGL2, LOXL3, LRRC1, LXN, LYPLA1, MALL, MAP2K3, MAPRE1, MAT2A, MAX, MCM5, MDH1B, MEAK7, MELK, MFN1, MGAT3, MGP, MIDN, MPHOSPH9, MPST, MSX1, MYH1, MYO6, NCOA7, NFE2L1, NFIL3, NFKBIA, NME2, NOL9, NUMB, OFD1, OR4A15, OR4K15, OR56A4, ORC1, OSGIN1, OSMR, PANX1, PAX7, PCDHGA4, PDCD2, PDCL, PERP, PFDN1, PGS1, PHB1, PKP1, PLXNA1, PMP22, PPCDC, PPIF, PPIL3, PRC1, PRKAA2, PRPSAP1, PRTN3, PSMB4, PSMD8, PTGES3, PTGFRN, PTK2, PTPRE, PTTG1, PWWP3B, RAB35, RAB3D, RAB5IF, RAB6A, RAP1GAP, RASA4, RASGRP3, RBBP4, RBBP6, RBM5, RFC1, RFTN1, RHBDD3, RHOBTB1, RHOQ, RIF1, RIOK3, RNF144B, ROCK1, RPA3, RPS5, RPS6KA2, RTN4R, RXRB, SALL4, SCRN1, SDC4, SDHB, SEC14L4, SEC24D, SERINC3, SERP1, SERPINE2, SH3GL2, SH3RF3, SKA3, SLC16A1, SLC25A12, SLC25A16, SLC25A3, SLC38A2, SLC39A8, SLC5A3, SLC6A1, SLC9A1, SMPDL3B, SNRNP35, SPAG6, SPMIP4, SPTBN1, SRPK1, SRSF7, ST8SIA4, STAC, STAU1, STMN3, STXBP6, SUMF1, SUSD2, SV2A, TAF5L, TANC2, TBL2, TBX1, TCEAL2, TCF3, TEAD2, TENM1, TFAP2C, TFPI2, THAP11, THAP12, TLE4, TMEM260, TMEM53, TNF, TNFRSF18, TP53, TPM4, TRAPPC1, TRIAP1, TTC3, TUBA3D, TULP2, TXN2, UBE2E3, ULBP2, UQCRFS1, USP53, VAPB, WDCP, WDR49, WDR74, XRCC5, YWHAB, ZBTB3, ZFP36L2, ZNF274, ZNF44, ZNF512B, ZNF710

Column: ADVS-8-2101458-s006.xlsx-S_Table_8_1_TCGA-Unnamed_318
Caption: Supporting Table 8.1  Click here for additional data file
Genes (315): AACS, ABHD12, ACP7, ACSS1, ACVR1, ADAP1, ADAT2, ADD3, ADGRB2, AGO2, AGO4, AKAP11, AKR1B10, ALPK3, AMIGO2, AMN1, ARL4C, ARMC8, ARRDC4, ARSD, ASCL2, ASPH, ATP5F1B, ATP5MC1, ATP6V0A2, B4GALNT2, B4GALT5, BAG1, BAMBI, BANK1, BICD2, BMP2, BMP2K, C1QTNF8, CA2, CA7, CALN1, CCDC170, CCDC93, CCL18, CCNB2, CCNE2, CD109, CD1C, CDC25B, CDC42BPA, CDC42EP4, CDC45, CDK4, CDK5, CEBPA, CEP63, CHCHD10, CHD3, CHD7, CLIC1, CMTR2, CNIH4, CNN1, COX6A2, COX7A2L, CPOX, CPSF3, CPSF4, CREB3L1, CREG1, CRHR2, CUL4A, CXCL6, DAAM1, DCAF8, DCXR, DEFB108B, DENND4B, DGLUCY, DHX58, DMAC1, DMXL1, DNAJA2, DOCK10, DOCK11, DPY19L3, DUSP8, DYNLRB2, ECM1, EFEMP2, EGFL6, ENOSF1, ENTPD1, EPB42, EPHA4, EPM2AIP1, EREG, ETFRF1, F2R, F2RL1, F7, FADS1, FBN2, FCER1G, FCGR2A, FEV, FEZ2, FGFR4, FHIT, FOSB, FOXJ3, FTO, GCH1, GEMIN6, GJC1, GLIPR1L2, GLP1R, GMPS, GNA12, GNB2, GNE, GNRH1, GPR27, GPR65, GPX8, GRB7, GRIK2, GSE1, GSPT1, GSTK1, H2AC20, HARS1, HCN3, HLA-DRB1, HMGA1, HMGB1, HOXA7, HR, HS3ST2, HUNK, ICAM3, ID3, IDI1, IDS, IER5, IFI27, IGFBP5, IKBKG, IL20RB, IL6ST, IMP4, ITGB1, ITPRID2, JAG1, JKAMP, KIAA0930, KIF26A, KLF11, KLHL20, KLHL24, KLK5, KPNB1, KRT2, KRT75, LAMP1, LAMP2, LIMA1, LIN9, LIPH, LOXL1, LOXL4, LRR1, LRRC36, LYRM2, MACC1, MAP4, MASTL, MBNL2, MCCC2, MCM10, MCM5, MKRN1, MKS1, MORF4L2, MRPS33, MTARC2, MXD1, MYLK, MYOF, NADK, NAGA, NCOR2, NDRG1, NDST3, NEDD4, NEU1, NEUROG3, NFYA, NMI, NOL3, NPR1, NR5A2, NR6A1, NUCLEOLIN, NUDC, NUP85, OR7A5, OR8J3, ORC5, OXNAD1, PCSK6, PDIA4, PDK1, PGPEP1, PHF14, PHF8, PHGDH, PHOX2B, PI4K2A, PICK1, PIK3R3, PKM, PLCB1, PLEK, PLIN2, POLR1E, PRDM2, PRKAB2, PRKACB, PRKD2, PRKDC, PRPF3, PSMB5, PSMB8, PTHLH, PTPN1, PWP1, RAB4A, RAC2, RANGAP1, RAPGEF1, RASAL2, RASSF5, RND3, RNF181, RPA2, RPL11, RPN1, RPS6, RRM1, S1PR2, SART3, SAXO6, SCAMP1, SCARA3, SCMH1, SDC2, SDHAF1, SDHB, SEC22C, SEMA4A, SERINC3, SH3PXD2B, SIRT7, SLC12A4, SLC38A10, SLC60A1, SLC6A2, SMC6, SNX5, SPATA13, SRCAP, SRM, SSPN, STAT4, STMN1, SV2B, TACC2, TARBP2, TCF12, TCIRG1, TGM2, TGOLN2, TLR3, TMEM190, TMEM80, TNFAIP2, TNFRSF1A, TNFSF10, TNIP2, TPBG, TRIM2, TRIP13, TRIT1, TTC3, TTK, TTYH3, TXNIP, UBE2H, UBE4A, UGT1A3, UQCC2, UROD, USP3, USPL1, VGF, VTI1A, WBP4, WRN, XAF1, ZFP36L1, ZMYND8, ZNF117, ZNF133, ZNF202, ZNF24, ZNF347, ZNF561, ZNF804A
